Gene lists read by software from the paper's tables and supplementary files (Rummagene). Names were converted to human gene symbols, whatever the organism studied; row order is not kept.

Genes (22): ALG1, ATRAID, B4GALNT1, BCAP31, CYB5R3, DGKZ, DKC1, KDM1A, LDHA, LPCAT3, MRTFB, MSR1, PEX14, PLS3, RAB8A, SHTN1, SLC6A6, SLCO4A1, SRPRB, TBP, TMED5, USO1
Column: elife-73796-supp3.xlsx-Off3d_up-Genes
Caption: as well as integrin signaling and the unfolded protein response by the Enrichr analysis (**Supplementary file 3**)  Enrichr analysis of the proteomics dataset comparing tumor-educated macrophages (TEMs) to M0, M1, and M2 macrophages

Genes (6): CCDC50, DCAKD, EIF6, FBXO6, PSPC1, STAT5A
Column: elife-73796-supp3.xlsx-Off3d_down-Genes

Paper: PMC8843093
